Source: Rummagene, which extracts columns of genes from supplementary tables. Genes are given as human symbols even where the study used another organism, and not in the table's order.

Genes (5): ABO ADAMTS13 CACFD1 SLC2A6 STKLD1
Column: v1.xml-Table-Unnamed_13

Paper: PMC3147250
